Paper: PMC8934184
Gene lists read by software from the paper's tables and supplementary files (Rummagene). Names were converted to human gene symbols, whatever the organism studied; row order is not kept.

Column: 11265_2022_Article_1748.nxml--ID
Caption: CNN Classifier, trained and evaluated using leave-one-out cross-validation [6**4**]  Accelerometer-based cough detection results for the shallow classifiers. The values are averaged over 14 cross-validation folds. The highest AUC of 0.8587 has been achieved from an MLP classifierC1C2C3C4C5C6C7C8C9C10C11C12C13C14C15C16C17C18
Genes (11): BBS9 C12orf57 C2 C3 C4A C5 C6 C7 C9 PLAC8 SUPT20H

Column: 11265_2022_Article_1748.nxml--Unnamed_1
Genes (7): ACKR2 CENPX DIO2 DIO3 MAB21L3 UBA7 USE1
